Gene lists read by software from the paper's tables and supplementary files (Rummagene). Names were converted to human gene symbols, whatever the organism studied; row order is not kept.

Genes (10): C12orf57, C2, C3, C4A, C5, C6, C7, C9, PLAC8, SUPT20H
Column: 43441_2023_550_MOESM2_ESM.docx-0-Unnamed_0
Caption: Supplementary file2 (DOCX 21 KB)

Paper: PMC10579126
